Paper: PMC13772707
Gene lists read by software from the paper's tables and supplementary files (Rummagene). Names were converted to human gene symbols, whatever the organism studied; row order is not kept.

Column: NIHMS2221071-supplement-10.xls-Upstream_Regulators-Unnamed_2
Genes (38): ALOX15 ATF3 ATG7 ATM BLOC1S5 BLOC1S6 C3 CCN1 CDK5 CHD4 CTNNB1 CYP19A1 DRD1 EGR2 EIF2A FAS HDAC4 HDAC5 HGS HOMER2 HTT IL15 IL4R MAP3K12 MAPK1 MAPK3 MAPK8IP3 MECP2 MPZ MTA2 OGT PDYN RGS10 RPTOR RTN4 SHANK3 TFRC ZBTB17

Column: NIHMS2221071-supplement-10.xls-Master_Regulator-Master_Regulator; NIHMS2221071-supplement-10.xls-Master_Regulator-Participating_regulators
Genes (13): ALOX15 ATF3 ATG7 ATM BLOC1S6 CCN1 DRD1 HOMER2 MAP3K12 MAPK8IP3 PDYN RPTOR SHANK3
